Paper: PMC5988033
Source: Rummagene, which extracts columns of genes from supplementary tables. Genes are given as human symbols even where the study used another organism, and not in the table's order.

Column: emss-64880.nxml--Gene
Caption: p values obtained from the genotypic and phenotypic assessments described above using Fisher’s method (**Table 1**)  Integrated genotype-enrichment and phenotype-matching: genes with combined p-value less than 1e-4KIAA0586HACE1PRMT7CSTBCOL9A3MMP21
Genes (6): CSTB MMP21 PRMT7 KIAA0586 COL9A3 HACE1
